Gene lists read by software from the paper's tables and supplementary files (Rummagene). Names were converted to human gene symbols, whatever the organism studied; row order is not kept.

Genes (62): AKT1 AKT2 APC ARID1A ARID1B ARID2 ATM ATRX AXIN1 BRAF CDKN1A CDKN1B CDKN2A CDKN2B CDKN2C CHEK2 CTNNB1 DICER1 DNMT3A EIF1AX EP300 ERC1 EZH1 GNAS HRAS IDH1 KEAP1 KMT2A KMT2C KMT2D KRAS MAP3K1 MEN1 MLH1 MSH2 MSH6 MTOR NCOR2 NF1 NF2 NKX2-1 NOTCH1 NRAS PIK3CA PPM1D PTEN RB1 RBM10 RET SETD2 SMARCB1 SPOP SRGAP1 STK11 TBX3 TP53 TSC2 TSHR VHL WRN ZFHX3 ZNF148
Column: Table_1.xlsx-supplemental_table_1-supplemental_table_1_List_of_116_genes_associated_with_thyroid_cancer

Genes (56): ACKR3 ALK BRAF BRD4 CALCA CBX7 CHGA CITED1 CXCL12 CXCR4 DERL1 DPP4 ERBB4 ETV5 FGFR1 FGFR2 FN1 GUSB HMBS HPRT1 IGF2BP3 KRT19 KRT20 KRT7 LGALS3 LTK MAML2 MDK MET NOTCH3 NTRK1 NTRK2 NTRK3 PAX8 PGK1 PGM1 PPARG PTH RAF1 RET ROS1 SLC26A11 SLC5A11 SLC5A5 SYMPK TACSTD2 TBP TG THADA TIMP1 TMSB10 TPO TTF1 TTF2 VHL WNK1
Column: Table_1.xlsx-supplemental_table_1-Unnamed_1

Genes (23): ARID1A ARID1B ARID2 ATM ATRX BRAF EIF1AX EP300 GNAS KMT2A KMT2D MAP3K1 MEN1 MLH1 MTOR NCOR2 NF1 PIK3CA PTEN SETD2 TBX3 WRN ZFHX3
Column: Table_1.xlsx-supplemental_table_3-Unnamed_3

Paper: PMC11188297
